Source: Rummagene, which extracts columns of genes from supplementary tables. Genes are given as human symbols even where the study used another organism, and not in the table's order.

Genes (2424): SMIM10, VRK2, KIF5C, ZNF92, AGMO, MMS19, OCSTAMP, SF3A3, NR6A1, NEFH, ARHGAP1, OSTN, MRPS10, DAD1, TET1, CAMSAP3, FXN, JADE1, MBL2, ALPK1, STC1, DNAI2, ARX, SLC38A6, HMGA2, SYNC, ENDOU, WDFY2, B3GALT1, SFMBT1, PIM1, TMTC1, RELT, HSPA12B, USP18, NUDT4B, LRRC61, FIBIN, TNFRSF19, FGFBP3, USE1, ALOX5AP, TMEM181, ST3GAL4, TFDP1, PDGFA, TRPV4, MAPKAP1, MYOF, MGAT1, KRTCAP2, NUFIP1, ZNF532, ISX, TOP2B, UGGT2, TOR3A, ANXA9, COX6A1, MCRS1, SYNPR, KCNJ4, SLC44A1, SLC1A3, PRR16, ZNF217, COL18A1, MYZAP, FNDC3A, SUCO, B3GALNT1, BOK, KLF1, PLXND1, ZNF423, MEF2D, TARS2, CERS1, SPEF1, CCNI, COXFA4, CPO, COL13A1, TSHZ3, PLAAT4, PLEKHO1, EPHX1, VRTN, MYT1L, ZNF483, ZBTB24, OCEL1, PLPP7, SALL2, USP28, RNF220, MAP3K4, SORBS2, DOCK4, LMO4, CBX7, PLEKHA2, LAMP2, ACTB, CWF19L2, DDIT4, OPA3, P2RX4, NECAB2, NPAS1, ZDHHC21, NCKAP1, GRIK1, HLCS, IGF2BP2, ARAF, TXLNG, PCSK9, CAVIN4, AGK, ZNF557, USH2A, AGPAT4, MTCL2, SCAND1, EPHA3, TMEM248, GOLGA8J, MED29, CLCA1, MDGA1, RPS23, MEF2A, MDH1, PABPC4L, TNFRSF1A, AGO1, CTNNBL1, VWF, PMAIP1, SLC29A4, MRPL27, ZBTB8B, PLXDC2, AQP3, PTDSS2, CSNK1E, FSTL1, GAGE10, MRPS25, ADCY7, PAK1, RHO, CIB2, RXFP2, PGAM1, PEPD, CTDSP1, TEX14, LIN28A, GRIN3A, SMAD3, CHMP1B, RPS19BP1, COL14A1, TOB2, FAM110C, CIBAR2, GALNT3, TCF7L1, FOXN4, WWC2, LLGL2, COX6B2, CUX1, PTPRQ, SSTR1, KITLG, ASIC4, RNF130, NYX, DDC, PKHD1, TMEM17, DBN1, FXYD4, FAM124B, CDK5R2, CMTM7, GARRE1, COLGALT1, CNFN, ISCA2, HSBP1, HYDIN, CCDC6, ZFYVE28, TNNC2, LRP8, RNASE12, ABCA1, LRP2, SUMF2, NCS1, RNF223, BANF1, VWCE, MAP3K12, PCOLCE2, DRC11, PLA2G2A, CSRP1, USHBP1, C9orf72, ZSCAN25, RFLNA, HIF3A, HEMK2, FLNB, DHRS3, HSD11B2, UBE3D, SCAP, DHX9, SKI, SYNDIG1L, STARD3, SRD5A3, SLURP1, C1GALT1C1L, SLC38A8, TRIM8, PDGFRA, PGBDF, ADGRL3, PKDCC, KLHDC7A, ERCC4, H4C8, DYRK1A, DENND1A, POLR3G, SNX8, XRCC5, KDR, MAD1L1, UBAP1, GRAMD1A, DNER, HMG20A, ABCG2, ANAPC1, MFAP2, LHFPL1, PPIAL4C, CCR4, RAB11FIP1, TMEM39B, BMP10, ABHD11, SPP1, ADPRS, SIM1, GLI3, SYT10, C1orf216, CSMD3, NCAN, SHC4, DEGS2, HRG, NUAK1, TBCD, FBXO21, RRP15, IFFO1, MRGPRD, SGMS1, AJM1, FZD7, POM121L12, OPN1SW, FBXW10B, INPP5D, C19orf12, OR10G3, TMEM242, HTR7, DUSP6, JDP2, MEPE, ZBTB32, IDH2, NR1D1, NLGN4X, SOCS5, IQCJ-SCHIP1, PLEKHG3, SERTM2, SRGAP3, FBXO41, UBIAD1, TMEM106B, PRB2, HMCN2, GFPT1, CPXCR1, CACNG7, STARD13, SPRYD4, SRRM3, NPHP3, MTM1, TOR2A, CHAC1, SLC6A6, NFKBIZ, EEF1A1, NALF2, CTNND1, CALCR, SULT2B1, GORASP2, CD1D, CD48, DGKB, BTG2, KATNBL1, EPHA4, SLC25A10, DCSTAMP, MESD, GPAT3, GDI2, FOXJ2, MTPN, PPDPFL, SETD1B, SLIT2, LMTK3, HTR1F, TLX3, TBR1, OVCH1, TMC1, CPLANE2, CPEB2, RMND5B, C1GALT1, ACVR2A, GOT2, ZMYND15, GFM1, HACE1, PRSS8, BAG3, PMM2, LAMB1, PEG10, KLF9, ELMO1, RUNX2, C7orf25, ZSCAN12, COG7, FCGR3A, C2CD3, DPM2, RPL7, LRRC4B, HS3ST4, PRPF38B, SEMA4A, PLA2G4C, FRAS1, LMX1B, CCN1, CITED2, FBRSL1, C12orf42, SERPINH1, P2RY6, RREB1, EPS8L3, EPHB4, CDC7, TXN2, IER2, SLC5A10, SLC47A1, LIF, SETD1A, PRR36, MAST2, EDEM1, OPRD1, ATPSCKMT, TUBB4A, GPR52, ITLN2, CADPS2, MXD3, TXK, STARD8, UGT2A1, GPRC5B, ENGASE, HTR2C, POFUT3, FADS1, MRPL33, BCL9, TPM1, FAM43A, CASZ1, ADCY2, SOST, ASGR1, FMNL3, CNOT11, NDST1, KBTBD13, CD34, PDLIM1, PTPDC1, EVPL, OTOGL, LARGE1, ADAT2, MAN2A1, SPRY2, ATXN7L1, ZNF79, LMNTD1, H3C8, MYO1B, ARGLU1, CD82, ABHD16B, GRIA1, LEFTY2, SFN, FKBP1B, PLEKHA5, NECTIN2, PRRC2B, C5orf58, SDHAF2, SOX13, RTP1, NELL2, ESRRB, LTV1, PLEKHO2, BDNF, CTCF, HERPUD2, PPM1B, DMRTB1, CCL26, RABL3, UNC13D, ITGA6, ENSA, LRRN4, RSF1, GADD45A, IL4R, SLC19A1, CLEC3A, GLT8D1, PLLP, GSG1, ATP6V1F, POLR2F, NUMA1, GDF6, PCDH1, BAIAP2L1, RAB3C, SLA2, DOLPP1, NMBR, MAP3K8, GPR161, RND1, SBK3, SLC35D3, TMEM240, KIF2B, KLHL29, ZC3H12B, ISCA1, CYP26A1, PRDM13, HPN, NXN, LRP1B, TMEM235, TRAPPC3, C16orf78, MAPK9, PNKD, RHPN2, ATP5PF, CTSF, DCAF1, TNFRSF8, TLR10, PARD6B, NRTN, IFI6, GSTM4, COL5A2, MRPS30, LRRC9, CELF5, SAE1, CDK2AP1, THNSL2, EMX1, DPPA5, CRYGB, PWWP2A, RASL11B, ELOVL5, S100A16, PLEKHH1, TTC9, NBPF1, STX1A, PIK3C3, RPS14, RTL5, TINCR, OAZ2, HIP1, MKNK2, THAP4, RPL32, IGDCC4, CXXC4, PWWP2B, SHISA2, GALNT4, CFAP90, MYRFL, ZFP42, DAG1, NOP14, GALNT7, COPG1, ENO4, DNASE1L2, SSC5D, CDR2L, KCTD7, HS3ST2, CPA6, CGNL1, HHIPL1, HMGN4, NDC1, KCNK7, EFNA5, SYCE2, MORN3, TIMM44, JUNB, SDR42E1, MAP2K3, DIDO1, EMSY, DNAJC1, ZNF778, MRPS33, CYTH2, JAKMIP1, PPP1R16B, MOB4, TCP10L, NTPCR, ROBO2, GAP43, ACO1, RPL13, UGT2B7, TOX, MSANTD1, ATP5MC2, CLMP, FOXO1, BBC3, SIPA1L1, CEP192, IRF2BPL, LTBR, KIF23, SLC25A4, OR6A2, WDR4, TYRO3, LRBA, PARD3, KCNG1, RASIP1, KIF4B, ZNF157, FER1L5, HDGFL1, HSPG2, C16orf96, KEAP1, GOSR2, SBK2, TMEM201, ONECUT2, RANBP2, CLIP2, SDS, SMIM20, SNURF, ADORA2B, POM121C, LAMA5, AFG2A, SHISA3, ZNF703, NHLH1, KIAA1614, MMRN2, CDKL1, ADAP1, MAMSTR, SHOX2, ZNF500, HMGB1, ARHGEF1, POLR3GL, CSNK1G1, MYOZ1, CD247, OR4D9, NSUN4, TAF4B, NMNAT1, CEMIP2, ACAA2, PLEKHM3, FBH1, BCOR, NDUFS5, GNMT, ZC3H12C, MYO6, CD200, NBAS, PIM2, RRP12, HDAC8, GPRIN1, STEAP2, PINK1, ECHDC1, ZNF512B, CYP1A2, MPZL1, DUSP5, PIK3CB, SHB, LINGO2, IL34, MAD2L1, MRPS23, RMI2, TNFAIP8, CCDC141, ANO10, DPYSL2, CD40, NDUFS6, OR1M1, SPR, MME, LRRK1, GTF2IRD1, TSPAN18, DENND1B, SALL1, CSF1, RTN4IP1, LRRFIP1, APC2, TLR5, CLDN9, USP6, GRHPR, EXOC1, ASAH2, SAPCD2, CRYGN, PRDM5, IGSF22, EPHA6, KRT6A, ADGRV1, RAB15, NDST4, ATP6V1G1, ARHGAP28, CYP2S1, CDK1, CCNJL, MRPS28, B4GALNT4, CDC42BPG, CDKN3, SMAD7, GRIK2, TEX44, TMEM184B, AXIN2, TMEM270, ALCAM, OR5AR1, LAMB4, ESRP2, NAP1L1, EEF2KMT, DNAJB12, THOC2, FGF16, DNASE1, SERINC5, NR4A1, TENM3, RTP4, SCOC, CCIN, CHST7, RHOG, AGFG2, ANO3, EHBP1, TXNDC2, BAZ2A, PLXNB1, HNRNPF, ATP10B, TCP11, CDC42EP4, P2RY14, HNRNPA2B1, ARAP3, POLR2G, BMF, OPCML, SAMTOR, ID1, SNX31, DLG2, KPNA2, WDPCP, GNA12, CWC27, TBC1D22A, TPP2, ETV5, ARL4C, GNS, PHF2, FHOD1, LDHB, IQCJ, ABI3, FTH1, SLC38A11, RGS17, COBL, DDX18, IL6, PUM2, LGALSL, DARS1, TNNC1, TAC4, CD226, THUMPD3, QSOX2, ADA2, REXO1, H2AC19, CLN5, ASGR2, NOVA1, HAP1, NUDT16L1, SLC1A1, NEUROD2, ARMH4, HPCAL4, ZCCHC3, EIF4A2, CALM2, FZR1, PIPOX, GARIN6, FAM151B, NKX3-2, WDR26, ZBTB38, STAG2, NBL1, SORT1, CRB2, DEPDC1, FGF13, AMER3, KLHL4, MGAT4C, MIS18A, SMC2, CALML5, SYNJ2, VCX3A, MYSM1, ANO8, RLBP1, PTCD3, MINDY2, MYH9, ARHGAP42, IGFBP3, SMAP1, MMD, IMPA2, CDC14B, SLC25A52, CAP2, PIAS2, ANKRD23, BHLHE40, BEST4, ST14, GUCY2C, SLC2A14, RPUSD1, ATXN7L3B, BHLHA15, DSE, MAP3K7, NDUFB7, PTAR1, SPATA17, DBP, TMOD1, WEE1, NFATC2IP, UBE2D2, EPB41L4B, GJD3, SPDYE1, SPHKAP, ANKDD1A, FMNL1, ZFP36L2, RAB3GAP2, OTOS, DENND3, AHNAK, ACER2, SIRT3, SOCS3, GPR61, LAG3, GFOD1, ZNF518A, GRK7, GFAP, AMZ1, KCMF1, DEGS1, IGFBP2, WWP1, SNX12, FGFR3, CHD6, CD2AP, PTBP2, RSU1, SLC45A3, STON1-GTF2A1L, CNTLN, XIRP1, CTSC, KCNN1, SIPA1L3, SH2D3A, BLOC1S2, LATS2, CUL1, MTRFR, DSN1, ZNF662, NOLC1, NVL, CYB5D2, ATXN3, ATP11A, ADNP2, PTPN23, PAK3, BCL11B, CTH, MYCL, UGT8, FAM161A, AAAS, SOX2, PNKP, KCNQ4, PILRA, RCHY1, CXCR3, PRR14, FUT9, SH3BP4, PWP1, ZMYND8, MCHR2, TNN, LRFN5, KCNT1, ADAM22, RDH12, CCNF, PALM2AKAP2, VCL, DUSP15, NEBL, BBS10, ITGB5, MARK2, SUN1, SLC22A31, MYO9B, CNTNAP5, FBN3, LRCOL1, KCNQ5, SLIT1, CR1L, TPH2, DAZL, TBX18, BHLHE41, MALSU1, ADGRL2, POLR3H, LRRC75A, SHANK2, NME6, KANSL1L, SORL1, FLNA, TNIK, SLC2A3, ZSCAN10, SRXN1, ZNF592, LMNB1, ZNF717, ARC, CMA1, GPC6, TBX20, RNF212B, JARID2, FGD6, IGFBP4, CCDC97, KCNK12, RAB3B, ZZZ3, ZNF407, CAPNS1, SDK2, TEX11, CATSPER4, TMSB4Y, ELP6, DMXL1, RENBP, FAF1, C5orf46, TEX35, SFTPB, TIMD4, HRK, NGFR, PHC1, GATAD1, CCND1, MAP2K1, JADE2, C8orf82, CELSR2, RBPJL, L1TD1, TMEM232, ANOS1, FAM174B, ZNF251, OLFML2A, EXTL3, FZD5, ZNF771, OGDHL, IPCEF1, LCA5, HAS3, NTS, PLEKHG4, TIAM1, MYO18A, BHLHA9, ZFP64, HSPB7, LRFN3, SFRP5, IGDCC3, SOBP, FAM186A, GNL3L, PARP11, SCN5A, IREB2, GNB5, ZWINT, CELSR1, XYLT1, RIT2, PTK7, PLCG2, ETAA1, ANP32E, BCAT2, MORF4L1, PLEKHG6, CENPM, HRH3, TINAGL1, XPO4, TFPI, HAPLN1, SRSF10, ALPG, TYW1B, CCL27, KRTAP13-1, FBXO32, PTRHD1, DNAJC13, ACO2, MRGBP, MRAP, DNAJC22, GFI1, CPA2, PLPP2, PER1, VCAN, MARCKS, LDLRAD2, PYGM, PHAF1, RBM8A, GSE1, PTBP1, KBTBD8, H1-10, RAP1GAP2, ABHD2, RPS24, PDGFB, SLC35H1, TRIM32, RCAN3, VAMP3, SMIM31, PCSK2, VNN2, EFCAB10, ERICH6B, ZHX2, CTDSP2, GOLPH3, EBLN1, CDH22, BIRC2, SDHAF3, MEIS3, ANKRD33, TUNAR, DROSHA, INSIG2, TM2D3, ZCCHC7, BICD1, WNT5A, THRA, COL16A1, WBP1L, ATP6V0C, WDR44, USP22, COTL1, NBEA, KCNAB2, ELF2, ZBTB43, DHRS7B, HGD, SMIM14, SLC25A44, ITGB7, MRTFA, VTA1, KAZALD1, RGS9, PLA2G1B, SLX4IP, ZNF598, SMOC2, PARP1, FZD2, ABHD5, GRIK3, SLC46A2, COL23A1, SERPINB6, NPM2, SACM1L, TRAF4, KIF7, CSRP2, CUEDC1, TGOLN2, SVIL, GLDC, FREY1, SPRY1, BRPF1, CROCC, SIN3A, FAM9C, KDM4B, PALM, KLF11, AKIRIN2, MYBL2, MID1, FGF2, ZIC3, JPH3, COX8A, SNN, SMIM23, ZSWIM9, KIF17, ISYNA1, POU3F1, PRLR, FOLH1, SRF, PHF19, CCDC90B, RFX7, UBE2H, SHMT2, CD160, TPGS1, CMTM6, RNF213, LRFN1, DMP1, TECPR2, TWSG1, AASS, MSI1, SLC5A9, PDZRN3, ADORA3, GRHL2, AXIN1, ATOX1, NKAIN1, FGD2, FADD, FLT1, GPR146, DUSP26, TOMM7, EHMT1, IRAK1BP1, CCDC117, ELAC1, CRX, STX11, SLC27A5, AMHR2, SUGP2, TJP2, MAOA, SKP1, TLE1, PCID2, CASP12, CHD1L, NXPH1, MED28, RDH5, REXO2, UBE2G1, ZRSR2, CFAP126, AP3M2, TSPAN4, LSM4, PTPRU, CTTNBP2, RPL29, KIAA0408, ZNF682, FHIP1A, ZBTB7B, TMTC2, LDLRAD3, ALDH1L2, RSL24D1, CHRM3, SDC4, NHSL3, PNMA2, RNASE2, SGSM2, SLC2A7, TRIM56, ATP6AP2, ZNF648, WWC1, FABP6, HELT, FOSB, ARK2C, ODAD2, RAI14, DNAJA1, FSD1L, DNAJC11, ACTL6A, FANCL, WWC3, ATF7IP, CDHR3, CHRNA1, CDH8, JAKMIP2, NEUROG2, FBXO31, ALX1, HES6, MFN2, PCIF1, MSANTD4, TOP2A, MAP4K4, HK3, GPR3, IL40, RAB12, EIF4H, CCDC148, AMN1, TUBB2A, ZNF552, FAR2, DRC1, EMILIN1, CA4, CMTM4, BMPER, UBXN4, CHM, SAMD3, MMP16, RTN4, LEFTY1, YY1, GPR68, PTP4A2, SYNDIG1, AANAT, UBE2V2, TRIB1, NR5A2, TXLNB, WTIP, HERC1, MRPS27, TMEM132B, KANK4, TRPV2, OR1D5, RAX, CDAN1, METTL27, UCK1, SPMIP3, DAPK1, AQP7, MRC2, LCORL, KCNJ1, AKIRIN1, SHCBP1L, LASP1, TP53INP2, URM1, USP9X, CPNE8, CCNG1, WASF2, USP10, IRF2BP2, MN1, RBBP7, WDR38, CETP, VEGFA, RPN1, SNU13, CEBPD, BCAS4, CCL25, CCN6, UPK3A, NSUN6, CYP4F22, KMT2E, FGD3, PLEKHG4B, FBXO11, UTF1, ANGPTL2, BOD1, H2AC18, AZIN1, ACTG1, DPRX, CBX4, GC, RASD2, GRXCR1, SUMO1, RBPMS, HMGA1, TGDS, FAM124A, IL21R, TSPAN14, FAM221A, EP400, SLC35A1, AFDN, BUB1, CLEC16A, CDCA7L, GSK3A, GUCA1A, PTPN14, PHF12, PCDH18, CAMSAP2, XRRA1, UNC80, TPGS2, FEM1A, SEMA3G, ETV3, SLC2A12, MT4, F2RL1, SMUG1, ABCB1, OSGIN1, TRIM33, HMGN2, MPND, ACOT11, MTHFD1, LIPG, MAP7, NME4, FAM187B, PAPSS2, RIMS2, RHBG, SKAP2, PIMREG, TLK2, POMC, MTIF3, GMCL2, NFASC, TFCP2L1, ELOVL6, FAAP100, TGFB1I1, CIDEA, MDFIC, AMBRA1, TSEN2, GPR82, PPP1R15B, DCAF12L1, CRISP1, HEXIM1, RTN2, TRPS1, PHF21B, TMEM182, TSPAN9, JUND, WWP2, MSX2, TIMCC, CCDC42, TMEM160, IL17RD, SMS, MAGEA1, MMP20, OR6S1, DPH6, LACTBL1, CIB1, VMA22, CIPC, SEMA6A, ACTR3B, RPRM, A2ML1, CES4A, TLK1, ZFP36, PLXNB2, SBK1, SLC37A1, CHSY1, SPRR2F, ANKRD50, NAA30, WNT7A, SINHCAF, POLR2D, APOL3, TMEM64, FRAT2, SND1, UBB, QPRT, GRIN2C, NT5DC1, CTSO, MCHR1, APOBEC3D, HTR1B, SEMA3A, VSNL1, ZNF827, PCDHB1, ANGPT1, SMIM18, HEBP2, LRRC66, ANGPTL8, USO1, BAG5, SRC, NAALADL1, SMIM12, CAND2, SYN1, HPDL, RESF1, GPC4, COQ8A, TPPP3, ZIC4, IFITM3, ADGRB1, AKAP7, CIC, CDK17, RPEL1, TRIM29, RPS21, CEP170B, PRDX4, SRPK1, ATP6V1C1, MAPKAPK5, SLC29A1, IRF2BP1, DCN, IER5, EPHA2, CMAS, PIWIL4, OLIG3, ZNF395, GTF3A, FAM133A, BANP, HCN4, KCNK5, FAAP20, LHFPL2, NBPF8, EFNB1, TMEM266, PSAP, FLYWCH1, FKTN, HS3ST5, LZTS2, KCNA4, IRS1, CAMKV, CHST9, KDM4C, TBCC, RPL37A, TTL, ZNF608, FGFRL1, FBXO7, G6PC3, PCDHGC5, BRINP1, VDAC2, PPL, KLHL7, TRAPPC8, ZNF254, AP1S2, SEMA6B, SLC35E2B, PDZD4, CELF4, EFCAB11, SLC30A10, MBNL2, MINAR2, MTHFD1L, MAGEB17, BTF3, TREH, CHADL, LHFPL7, RIC8B, CYP2W1, TSPAN8, MOBP, TMEM132D, SLC16A7, MGST2, KIF13A, EMP3, PRDM14, PRSS16, ZFHX2, SLC2A1, ADK, BAIAP2, DUSP1, NUDT2, LRP2BP, SMAD2, MLLT10, CTNNBIP1, GTF2I, PLXNA1, MRPL28, PTPRF, DNMT3B, RPL22L1, KIAA0319L, XPNPEP1, ADGRA2, DOCK3, PGS1, CDC25A, KCNMA1, SP4, SPATA7, SH3BGRL3, ABCD1, STXBP1, TALDO1, MAB21L2, GCOM1, PIK3R4, FGFR2, PCDH8, STEAP1B, SELENOT, GJA1, PXN, POLN, DPY19L1, SHISAL2B, RHBDL3, KIRREL1, GYG2, SEMA3E, TENT5B, TIMM50, SSBP3, SNTB1, FAM156B, POM121, RAD51B, GRID2, ETV6, NPFF, PCDHAC2, TACR2, ADGRL4, SERTAD1, PHIP, LRRC8D, NOTO, ZNF770, PCP4, SDHC, ZNF462, MACF1, MRPL48, RAB11A, PLPP3, VWDE, NAA25, ANKRD33B, NOCT, USP25, SIM2, ARFGAP3, CCNP, FGD4, FMO1, RPP25, ETS1, SESTD1, OR6X1, SACK1A, ATP13A2, SUPT20HL1, CHD9, PSMG4, MTFP1, HUS1B, TRA2B, CDK5R1, DDX39A, CFTR, SATB1, NHSL2, LIPK, DNTT, XPO1, CXCL12, PTPA, ZNF786, IGSF21, ATP2B4, FNIP2, ICAM2, UQCC4, CAMTA1, FSCN1, RPP40, PLOD2, CENPT, ZNF706, GPD2, SLC22A23, MST1R, CLEC18B, ASB16, IER5L, MLPH, CMYA5, HK2, COL2A1, ICE1, DGKK, SETD6, RDX, DOK5, RCN3, MEX3C, PRRG2, KCNMB1, UST, GBX2, BTLA, TNPO1, PTGS2, UXS1, SOX8, KLKB1, FIGN, CWC22, RGL3, PPM1A, DTNB, HSPA6, HSPA9, INSL3, ZNF777, MMP24OS, ACTMAP, CFAP144, SPTLC2, DMD, MAD2L2, PABIR1, EPB41, NDUFAF8, ZP3, ATP1B2, ADAM11, PKIA, ERGIC3, ABCC12, EXT1, PRDM11, KIF5B, ZNF438, ZNF287, NUDCD1, URB2, PLOD1, ZNF709, MRPS18A, SMARCA2, PKP2, NUAK2, SYNE2, TUSC1, HSD17B1, LHPP, SLC7A3, HDHD5, MLNR, CYBRD1, C8G, TBC1D22B, PXDN, MAPKAPK3, SPACA5B, STX2, GRTP1, TMT1A, CHCHD6, OR1F1, AGTPBP1, LHX5, PDE7A, RFPL4B, CDS1, IPO7, SLC30A7, BCL9L, BAIAP3, ZNF486, RAB14, CEBPZOS, MYL9, PDZD8, SFXN1, BEST1, NT5M, CACNG8, RIPOR2, WNT11, GRIN2D, C5orf47, MAPK10, LMOD1, MSANTD3, STAM, BORCS6, DENND2A, GRB7, ASB4, FOXK2, EYA1, RYR1, SEMA4F, KLF12, ALPK3, ZNF579, ARSA, CLINT1, PPP1R12B, NLRP12, NEDD1, CLDN17, CRYBA1, INSR, MROH1, PNLDC1, TACR3, TMEM174, DOK7, RBM4B, PAPOLA, STAC2, ST8SIA3, TRIM3, VASH2, GRIP1, DPY19L4, MFGE8, RAI1, WFDC3, CREB3L1, WDR7, CYP8B1, TEAD3, NGDN, CAMK2D, MCF2L, ANKRD2, RIPK1, GJB1, ADSL, ARB2A, CYP24A1, ASAP1, RGS1, GNAI2, C1orf167, SAP18, CTBP2, FIBCD1, CLIC4, LEP, NT5C2, TRIL, TRAPPC9, NFXL1, CD24, DPPA4, ETV1, SHISA9, GADD45B, NINL, RBM26, AOC1, MLKL, ALOXE3, EXOC2, BMP2, BLOC1S4, RNF6, ARID1A, PPIAL4G, CSMD1, ITPR2, HAUS3, ASF1A, TNS4, DGKI, PCYOX1L, VPS18, CYP2C18, GPR84, PTTG2, MAML3, ADAMTSL4, SNX16, NTMT1, ZNF562, LDB3, UBE2Q2, XKR9, ZMYM4, GGA1, NUP205, ZNF692, WIZ, ARHGEF10L, MEAK7, TRIM2, C6orf132, ARHGAP8, TUBB3, FCSK, TIMP2, CXXC5, SCCPDH, TRHDE, SERPINE3, ERCC2, DTNA, ZNF629, MAP2, IKZF2, GOLIM4, SLC66A1, B3GNT7, AGRN, PROC, SLC5A5, CCDC88C, COL4A4, ATP1A4, BICRA, RPL9, SLC44A5, PCDH7, BCAM, AP1G2, SIRT1, BUB3, PIF1, SLC9D1, GALR3, SHROOM3, CSNK1G3, OSTF1, SSBP4, CSMD2, SMCO1, TIMELESS, ADAMTS16, PANK1, PTPRG, NAALADL2, PCDH11X, REM2, HAPLN3, CASTOR2, CDH12, ST3GAL2, CELSR3, CEP68, IDNK, INPP5F, PTPRJ, FLRT3, IGFL3, PAWR, RNGTT, PDS5B, PIK3IP1, ATG4C, PPIF, CLCNKB, CACNA1I, GABRP, LRRC74A, TMEM38B, ACADM, CREB3, AMOTL1, STK40, GARNL3, C9orf85, NR5A1, RALGDS, COMMD7, NPW, GJC3, QRFP, SUMO3, LHFPL4, SASH1, ADAMTS8, STOML3, EVL, SOX21, LDB2, FIGNL2, ROR1, CDC6, GABRB3, RND2, TKT, SHISA5, GRIN1, TRAK1, CIROZ, RAB35, PRICKLE3, TP53BP2, MYO1E, CREB5, GRM3, LEPR, SH2D6, UBP1, CYB5A, TATDN2, EMP1, CNN2, ZMIZ1, ZNRF3, NSD1, SLC36A4, PUM3, MTMR12, PBX1, PKM, CLDN15, MAP4K3, INVS, ZNF77, SERPINB9, TBC1D8, EPHA8, CCM2L, AHDC1, SELENOW, KRCC1, P3H4, MAP3K13, PTPRZ1, PLSCR2, POTEF, ST6GALNAC3, OSR2, UGP2, ZNF326, BTBD3, TOM1L1, ZNF804A, SERAC1, KASH5, CD300A, MCEE, CASP9, GPATCH8, DDX3Y, RIMS1, CAPZA3, MAP2K6, PARVG, NAPG, EMP2, EFNA3, SAR1B, MMUT, KCNH8, SYT1, FKBP1A, CNTNAP2, RPS29, NAIF1, TGFA, IGSF8, PSRC1, UPK2, SEC22A, ARHGAP12, SLC7A8, PRKCH, RIMKLB, SLC25A42, GPR78, BNC2, SACK1F, ARFGEF1, SLC75A1, CFAP53, IGF2BP1, BEND3, RGS14, LRP5, CDC42SE2, ESPNL, TRMT61A, RPS16, CCL17, WASL, WDR5, CHRM4, DEFB115, CAPN9, VWC2L, ADGRE2, LBP, FAT3, ANK2, KCNC3, TRMT44, LRRC47, MMP17, TMEM98, HAPSTR1, HSP90AB1, STING1, NXPH2, CHKA, CCND2, F11, CCNE1, POLI, FSCN2, TMEM88, GIPC1, NAT16, ZMAT4, BBX, CDC42EP1, KDM6A, ESYT1, TMPRSS2, AGO2, WSB1, CD180, HES1, TLE2, GJA5, VSTM2L, ARMC9, UQCRFS1, LHFPL6, PLD5, HHIPL2, NCOA5, GPR6, PTCH1, OR2V2, NBPF20, NES, EFR3A, GRSF1, TRPC7, GDF1, TRAF3IP3, SH3GL1, DDX17, REEP3, NCF1, TERF1, CD9, NLRP3, DDX56, SLC38A4, SULF2, KRABD4, SLC14A1, GDF11, PCDH11Y, ODAPH, SMARCA1, CD99L2, SLC4A7, COA1, HAAO, TMPRSS11E, FOXB1, ARRDC3, SP8, SPDEF, FNDC11, SFPQ, BIRC3, GRIK4, RALYL, LMOD2, SCARB1, PRKCG, LARS2, ATP6V1H, EPS15L1, PTPRS, CDC14C, VGLL3, SP1, SH3BP2, TECR, PJA1, DMRTA2, VPS26C, COX11, RAP1GAP, SERINC2, C11orf87, NEK10, TSN, NDUFB11, CCSER1, SH3GLB2, ZNF184, MDM4, PACRGL, ZNF81, UTP14A, FBRS, TEAD1, NIPAL2, PHLDA1, TLL1, ONECUT1, KICS2, SCML4, LTN1, TULP4, ZNF644, NRXN2, IGF2BP3, TTC17, DPF1, RNF133, SPRED3, COL11A1, TSLIG3A, AP2S1, TGIF2LX, CACNA2D2, CABLES1, RPGRIP1, SCFD1, SLC12A5, HECW2, NCOA2, PROB1, ZNF740, CAMKMT, SMIM1, MGAM, LTBP4, HPS1, FEM1B, CD46, CABP7, HSPB8, RFXAP, ARL11, ABLIM2, CCZ1B, HAO2, ZNF487, ZCCHC13, DOCK1, SPOCK3, FAM193A, CORO1C, NSUN7, PTPN4, MMP9, BEX3, VASP, STMN3, DYNLRB1, SWAP70, RTL3, SKIL, TEF, CRIP1, PKNOX2, TRIM71, KIF26A, PRF1, IQUB, ACOX1, GFM2, SLC30A3, MTCL3, IL22RA1, PNN, ARHGAP18, TMEM52B, KCNB2, GALNT17, OVOL2, ZFAND3, HOMER3, CHN1, ZNF253, INTU, PALS1, MSL1, TWIST1, COX20, DMAC2L, SFXN5, HSPB1, DDB1, C8orf89, GPR31, NOVA2, BUD13, HVCN1, SLC38A9, SEC24B, PRR5, SLC22A12, SPATS2L, HNRNPA1, TMEM225B, GLS, HM13, SLC39A10, TSSK6, SETX, ANKRD26, ECHDC3, CDC20B, PI16, SOWAHB, SEC23A, SLC35F1, EDIL3, TGIF2-RAB5IF, CACHD1, ARHGEF2, PGAP1, MAT2A, NLGN3, PRAM1, UBAC1, GPR176, DYNAP, HK1, VPS8, UBE2O, MKLN1, COXFA4L2, IQGAP1, SARAF, KIF1A, FKBP5, CALML6, BMPR1B, CNBD1, KDELR2, DNAJB6, PMM1, SHCBP1, SLC9A8, TCF7L2, APP, QTRT1, CLCN4, CLK3, PHACTR2, SYT13, TMEM161B, MTA3, LHX4, ZDHHC22, LPAR3, AHCYL2, LRIG1, HYAL2, FGFR1, ARMC12, NPY, PHLPP1, PTMA, LAMA2, ST6GAL1, ZNF467, SPN, FAM131A, TFAP4, PLAAT5, MFSD2B, STAT5A, CARM1, PPP6R2, HFM1, ANKRD10, TUBB6, AKAP13, PTGIS, LRP4, RCC2, AFF1, ALDH4A1, CBFB, LARGE2, NRP2, FOXK1, CELA3B, BLOC1S6, LYZL1, TRNP1, TMOD2, FGF18, EIF4A3, CDK5RAP3, RARB, PPBP, CLEC11A, CTSV, ASTE1, TNRC6B, DGUOK, TLL2, C16orf82, PODXL, BCL6, SFRP1, TLE3, BUB1B, PVRIG
Column: 41556_2025_1767_MOESM3_ESM.xlsx-Table2-Unnamed_24

Genes (10): IMPG1, CFAP20DC, MRPS30, BMPR1A, PRKD1, ROBO2, PRDM5, GPC4, SAP18, LRFN5
Column: 41556_2025_1767_MOESM3_ESM.xlsx-Table2-Unnamed_38

Genes (154): TALDO1, TRIM71, CD247, ABI3, DDX56, PWWP2A, CERS1, ASS1, PNN, CWC27, SRC, VSTM2L, ZHX2, ZFP36, NRTN, TXLNG, CDCA7L, DTNA, OAZ2, FAM43A, GRM3, ZNF157, EEF1A1, PAWR, HK3, SCFD1, FGD2, FAM156B, FTH1, UBE2O, FABP6, CSMD3, C5orf47, SERPINH1, TUBB2A, SIM2, SOX8, NTPCR, ZNF217, HGD, AKAP7, STARD13, WWC3, WDPCP, AHDC1, MEPE, CHD9, HDHD5, MAP3K7, SFXN5, SERINC5, VPS26C, MYO1E, SLC47A1, SPOCK3, TINAGL1, IPO7, PCDHAC2, HAAO, INSIG2, TKT, CMTM7, TREH, SERINC2, SYT10, CLMP, SASH1, NSUN7, NUFIP1, MAP2, EPHX1, RPS23, ADPRHL1, B3GALT1, ARMH4, LRCOL1, NDC1, BBX, BUB1, ABCG2, HSPB8, GNA12, WNT11, FGD6, EXT1, NHLH1, SLC39A10, SLX4IP, LRRC8D, TLK1, KRTAP5-11, TUBB3, NEUROG2, UXS1, GFPT1, IER5, SAR1B, PCDHB1, SPACA5B, PTMA, GPD2, CELF5, ZNF777, FGF18, RPS29, BNC2, SNURF, GDF1, ADGRV1, VASH2, RSU1, CREB3L1, SINHCAF, MTCL3, OR6S1, GFI1, RPL32, SEMA3E, MFGE8, RAI14, ZP3, DMXL1, C5orf46, FOXK2, FLRT3, CHAC1, GJB1, TMEM38B, MRPL48, TGOLN2, PJA1, CABLES1, GRIP1, PLEKHH1, NBPF1, XPO1, SETX, HUS1B, CPA2, SPDYE1, NRP2, SEMA3A, TEX14, BHLHE41, STX11, ZNF692, HAPSTR1, TNFRSF1A, NCOA5, DHX9, TRAPPC9, IMPA2, SMARCA1, LEP
Column: 41556_2025_1767_MOESM3_ESM.xlsx-Table2-Unnamed_52

Genes (20): GRB14, RGMB, WEE1, APAF1, NECAB1, NRXN1, RND3, HSPB8, EIF2AK3, TEX44, RYR2, LMO7, RUNX1T1, PYDC2, ST8SIA2, MRPS30, FAAH2, IMPG1, SESN3, RORB
Column: 41556_2025_1767_MOESM3_ESM.xlsx-Table2-Unnamed_66

Genes (619): SGSM1, PDE10A, LHX8, PLPP1, SNX29, ENGASE, DLK1, GHRH, DSTN, ALG10B, FCSK, TNS3, KDM5C, EHD3, CCDC154, NFATC1, PTGIS, CPD, PDZRN4, FEZF2, HIC1, STAC, ZNF423, DCSTAMP, TCF7, GRIK2, POMZP3, OAZ1, ATG10, ARL4A, RHPN1, SLC1A3, ABCA1, AQP7, NOS1, G2E3, TMEM253, LPCAT1, RAPSN, EMP1, OAZ2, PLEKHA2, KCNH2, REXO1, GABRP, TYW1B, PDZK1IP1, TMEM250, FLRT1, TMEM132E, WNT5A, KLF2, STEAP3, LONRF2, CDCA7, RAPGEF6, RAPGEF1, CNTN2, FIGNL2, GRIN2A, TRIB1, ELP3, DCAF17, LHFPL2, CCDC85C, PRDM14, DRC4, EPHX3, TNIP2, PRF1, PLEKHA5, RNF186, TACC3, DLG2, TGOLN2, PAPSS2, CAPN11, PEMT, SEMA6B, PLXNA1, ATOH1, EGFL7, CCSER2, DYSF, SEMA3A, SRSF5, AKAP12, CDX1, FGD6, IDO2, GRAMD2B, EPS15L1, ASAP2, EIF2AK2, LOXL4, PPIF, C16orf78, SH2B2, PPFIA4, PIP5K1C, CDHR3, ATXN10, SYTL3, MCFD2, ELN, COL5A1, WDR36, ODF1, CALML4, SPATA2, GINS2, ALPP, SPECC1L, RGS6, RELT, ZFP36L1, LRRC20, CD276, ATG4C, SLC60A1, HAS3, GPR153, FNDC3B, ANXA3, SUSD2, PLEKHG3, NDC1, TRAM1L1, KRT14, DNAAF5, FGD4, AMN, MAPK8, TSPAN9, TEAD1, SS18L1, ZNF687, NKX6-2, FSIP1, GOLGA6L7, DENND2B, CHST9, CLEC2D, DYNC2H1, IQSEC1, PLA2G4E, MCM5, EVC, EGFR, SEMA4D, ATXN2, UNC93B1, FOXO1, NTRK1, PPP6R3, CLDN10, VAPA, PAPLN, GTF3C1, GRIK3, DZIP1L, GALNT18, ITGB6, ADCY1, PLD6, TAGAP, TBC1D22A, SLC6A6, PALD1, TERF1, COBL, SLC6A12, TLR5, TMEM121B, BRINP2, IGFBP7, TP73, DPP7, ARFGEF1, C20orf204, CLEC16A, RAB35, ESR1, VPS13A, PPM1F, PGS1, SAXO5, UTS2, CCDC90B, HSD17B7, RASD1, GLI2, STK10, NAT10, KCNK5, CCDC91, MYOZ2, CASZ1, TEX13A, GMPR, SARDH, BUD13, ZBTB20, CASKIN1, KRTAP5-11, SPSB1, UROD, CDH18, RBP3, LHPP, ZDHHC24, MYBBP1A, NFASC, CHRNA4, SLMAP, C10orf105, ARID5B, ATP5PO, PIK3CD, TRIM2, FEZF1, NEK2, MYO7A, ARHGAP22, SASH1, SERINC2, TRAPPC10, GLRX, PTDSS1, SMOC2, TTC8, PSD3, SULT2B1, THAP11, MTA3, KCNS3, ANKFY1, C20orf144, TSPEAR, KCTD15, IFRD1, TRIM77, CBS, MAML3, CTTNBP2NL, DYNC1I1, WNT7B, BBX, WDR25, CDC42EP1, SBK1, ITGB1BP1, ARFGEF2, SLC22A11, CHMP6, CHRM5, DNASE1, SLC6A7, B3GAT2, TRABD, FAM163A, LMNB1, CFAP90, GOSR2, GOLM1, SH2B3, ARL14EP, ZNF326, PHLDA1, GTF2E1, C5, CDH17, TIAM2, SBF2, XRCC3, MYT1L, FOXO3, ATP2B4, LMO1, ADA, SESTD1, SLC25A47, STRN, JRKL, ERFE, LRRC3B, FAM186A, TTYH3, PABPC1, C19orf12, THBS2, C1QTNF7, MYO10, MTHFD1L, RREB1, ALPK3, PTPRU, RAB44, ANKRD9, CSNK1E, DCAF5, TERT, SMIM18, HMG20A, SMIM5, HMX3, CHST15, ZC3H3, SLC1A7, KCNG1, ARHGAP29, FBXL17, RPS6KA2, ZNF532, ABCC4, CAMSAP1, PDGFRB, EDEM3, GRID1, RETREG1, ARC, GINS1, WSCD2, TRIM8, P2RY11, CD101, GABRB1, CCDC112, FGFR2, CLYBL, RGMA, ESM1, ABHD16B, RTL9, BCL2L10, KRT80, RGS8, RDH14, DGKI, MEOX1, ANKRD2, HUS1B, TMEM100, ESRRB, MSI2, DDX43, EHF, TBCEL, C20orf203, USP18, CSPG4, MN1, MDFI, ETV6, JPH3, WWC1, ETV5, BTBD16, ARAP1, CD83, SPNS3, SH2D7, NFAM1, SAMD9, TMOD3, DDX10, DHRS12, NMNAT2, PLPP7, TCF7L2, BRF2, ORC4, SACK1D, GRIN3B, ZMYND8, VWC2, ARK2C, SNAP29, HS6ST1, NINJ1, FGD2, ZNF354C, CAMK1G, RASGEF1B, SLC7A5, RBMS2, TRIL, ARHGEF16, RGS12, PRPF40B, NCOR2, DIP2B, MDGA1, CAVIN1, ACER2, VGLL2, SEMA4B, SLC5A10, FOXI3, CSF1, NCOR1, TNS1, PTCH2, LRRC8D, USP8, PTK2, SNAI1, OXER1, LEFTY2, SSBP3, EGR2, TMEM17, RIMS2, CHD5, LDHD, SDC3, SIX2, NUP210, POLR1G, TEX44, NOS1AP, FGF6, JMY, TOB1, RHOD, MAB21L1, EIF2AK4, CRYGN, CEBPG, ARB2A, ZBTB14, SULF2, CSNK2A1, ZNF518B, FAM181B, KDM4B, TNFRSF13C, EFCAB10, ZNF397, GTF2IRD1, MYLK2, POU6F2, BRF1, OR52B2, CARHSP1, GLRX3, YKT6, CHMP4C, ECM2, DCTD, GRK2, NHERF2, SLC45A1, MRPL46, LRRC37A3, LMX1A, FGFR1, CPT1A, KCNQ4, GNA12, KLF6, MB, GORASP2, TMEM131L, VAV2, INSYN2A, EIF4G3, GRIK4, RBM26, WAPL, SOBP, KCNC1, SSTR1, CCDC17, KCNMA1, GRAMD4, SPTBN5, SMIM12, TEX26, MAD1L1, SMTNL2, FAAP20, CARS1, NUDT14, DEPP1, SGMS1, MYCBP2, INHBA, GSG1L, LGMN, EMILIN3, SLC28A1, ZCCHC24, PLXND1, CHRNA1, PRSS48, SORL1, POLR2E, AKAP1, COMMD1, RPE, ASS1, UBE4B, ZNF519, MRO, RORA, ANXA2, C22orf42, EHMT1, NRP2, PLEKHA6, MRPS18A, ABHD2, BIN1, NDUFC1, FEM1B, PDE3B, BTAF1, STK32C, EIPR1, ANO2, FGF1, AKNA, ADGRB2, CFAP298, SLCO5A1, ALPI, EXD3, SDK1, C16orf95, QSOX1, SCN5A, IGSF9B, CACNA1I, RHBDD3, SLC45A4, ELAC2, MDM4, PTAFR, TRAPPC9, UBAP1L, ADPRHL1, NDST2, LMBRD1, ATP2A3, TMEM11, ASL, BATF3, DNAJB6, PRMT2IP, MMP12, TIAM1, GRAMD1B, ABHD12, TKT, CHRNB4, TMC3, F2RL2, SCARB1, CTDSPL2, BEND7, FAM20B, AEBP2, PTGER1, PSD4, IGSF3, PSAT1, NCS1, ZFAND3, CUL1, NANS, CA4, HTATIP2, BYSL, VAMP3, RMI2, GLIS3, USP22, HES3, CYP11B1, FGFR3, SYN3, ASIC2, DAZAP2, ACTR3B, TCP11, HNRNPA1L2, NDUFV2, RRAGC, PRPF18, OTOF, DAB2IP, PHLPP1, STT3B, FAM110C, TSPAN4, PTPN23, FAM81A, ESPNL, BANP, CKAP2L, PNMA1, PSME3IP1, PRKD2, TEAD4, IMPA1, MRC2, GOT2, SERPINE3, BRI3, ISCA1, MICALL2, RGS3, RET, TMPRSS5, FLNC, DPF1, SERPINA9, SLX9
Column: 41556_2025_1767_MOESM3_ESM.xlsx-Table2-Unnamed_80

Paper: PMC12527910 (part 2 of 5)
